Gene lists read by software from the paper's tables and supplementary files (Rummagene). Names were converted to human gene symbols, whatever the organism studied; row order is not kept.

Genes (33): LARS2 POLR1C COL11A1 CHD7 KCNE1 COL4A4 SNAI2 SIX1 COL4A3 MITF HARS2 USH1C ADGRV1 WHRN USH1G CLRN1 COL9A2 CIB2 COL11A2 KCNJ10 CDH23 CLPP SIX5 COL9A1 PCDH15 USH2A EDN3 EDNRB CEP250 POLR1D SOX10 HARS1 FOXI1
Column: v1.xml-Table_2-Syndrome

Paper: PMC4641804
